Gene lists read by software from the paper's tables and supplementary files (Rummagene). Names were converted to human gene symbols, whatever the organism studied; row order is not kept.

Genes (50): ARAP1 ARID3A CHST15 DCP2 DYSF ERGIC1 GAB2 IQGAP1 LAT2 MAP3K5 MBOAT7 MGAM2 MME MMP25 MNDA MSRB1 MTMR10 MXD1 NAMPT NCF2 NCF4 NCOA1 NDEL1 NFIL3 NIBAN1 NRBF2 NT5C2 NUMB OSBPL11 OSBPL2 OSGIN2 PACSIN2 PANX2 PELI2 PFKFB3 PFKFB4 PHC2 PHF21A PILRA PLBD1 PLXDC2 PLXNC1 POLR2H PRKCD PRR13 PTEN PYGL QPCT RAB31 RAF1
Column: Table_2.docx-45-MSL1
Caption: mRNAs in the Gray module, of which information about the network is presented in **Supplementary Table S2**  Click here for additional data file

Genes (48): FCGR2A FGR FLOT2 FNDC3B FNIP1 FOS FPR1 FPR2 FRAT1 FRAT2 GAB2 GCA GK H2AC20 HAL HCK HLX HSD17B11 HSPA1A IFITM2 IFNGR1 IFNGR2 IFRD1 IGF2R IL1R2 IL6R IRAG2 IRS2 ITM2B ITPRIP KBTBD7 KCNJ15 KCNJ2 KLHL2 LITAF LMNB1 LRG1 LRP10 LRRK2 LY96 LYN MAEA MANSC1 MAP4K1 MAPK1 MAT2A MCL1 MEGF9
Column: Table_2.docx-46-MGAM
Caption: mRNAs in the Gray module, of which information about the network is presented in **Supplementary Table S2**  Click here for additional data file

Genes (51): ADGRE3 ADGRE5 AGO4 ALOX5 ALOX5AP ANKS1A ANXA3 AQP9 ASPRV1 ATP6V0B ATP6V1B2 B4GALT5 BASP1 BCL2A1 BCL3 BCL6 BEST1 BTBD10 C1RL CA4 CD46 CD58 CEACAM3 CEBPB CEBPD CELF2 CHMP2A CHST15 CMTM2 CMTM6 CNEP1R1 COP1 CPD CPSF4 CREBBP CSF3R CTBS CXCR1 CXCR2 CYB5R4 CYRIA CYRIB CYSTM1 DNTTIP1 DYSF EGLN1 ETS2 EVI2B EXOC6 F5 FAM8A1
Column: Table_2.docx-47-FBXL5
Caption: mRNAs in the Gray module, of which information about the network is presented in **Supplementary Table S2**  Click here for additional data file

Genes (51): ABHD5 ABTB1 ACOX1 ACSL1 CYRIB FAM8A1 FNIP1 FPR1 GAB2 GCA HAL HSDL2 ICAM3 IFRD1 IGF2R IRAG2 ITPRIP KBTBD7 KLHL2 LITAF LRP10 LRRK2 MAST3 MEGF9 MGAM MGAM2 MME MSL1 MSRB1 MTMR10 MXD1 NADK NAMPT NCF2 NDEL1 NEDD9 NFIL3 NLRP12 NRBF2 NT5C2 NUMB OSBPL11 OSBPL2 PADI4 PAK1 PANX2 PELI2 PHF20L1 PLXNC1 PPP4R1 PYGL
Column: Table_2.docx-48-ACSL4
Caption: mRNAs in the Gray module, of which information about the network is presented in **Supplementary Table S2**  Click here for additional data file

Genes (6): QPCT RAB11FIP1 RAB31 RAB33B RAB5C RAF1
Column: Table_2.docx-49-RAF1
Caption: mRNAs in the Gray module, of which information about the network is presented in **Supplementary Table S2**  Click here for additional data file

Genes (43): ABHD5 ACOX1 ACSL1 ADGRE3 AQP9 ARHGAP9 ATP6V0B ATP6V1B2 BASP1 BCL6 BEST1 C5AR1 CHST15 CMTM2 COP1 CPD CSF3R CTBS CUX1 CYB5R4 DYSF GAB2 GCA IGF2R MANSC1 MGAM MMP9 MNDA MSL1 MSRB1 MXD1 NAMPT NCF2 NDEL1 NFIL3 NRBF2 NUMB OSBPL2 PELI2 PFKFB3 PROK2 PYGL RUSF1
Column: Table_2.docx-49-FAM160B1
Caption: mRNAs in the Gray module, of which information about the network is presented in **Supplementary Table S2**  Click here for additional data file

Genes (50): ACOX1 ACSL1 AQP9 BASP1 BCL6 CD58 CEBPB CHIC2 CYB5R4 EGLN1 FBXL5 FLOT2 FRAT2 GAB2 GCA IFNGR2 KLHL2 MEGF9 MGAM MGAM2 MME MOSPD2 MSL1 MSRB1 MXD1 MYD88 MYO1F NADK NAMPT NCF2 NDEL1 NFIL3 NIBAN1 NLRC4 NLRP12 NRBF2 NT5C2 NUMB NUP214 OSBPL11 PELI2 PFKFB3 PGD PHF21A PICALM PLBD1 PLEKHO2 PLPPR2 PRKCD PTPRE
Column: Table_2.docx-50-LMNB1
Caption: mRNAs in the Gray module, of which information about the network is presented in **Supplementary Table S2**  Click here for additional data file

Genes (51): ACSL1 ACSL4 ADAM8 ADGRG3 AGTPBP1 AKIRIN2 ANPEP APBB1IP APMAP AQP9 ARAP1 ARID3A BASP1 BCL3 BCL6 BRI3 CDA CREB5 CUX1 CYB5R4 DENND5A DYSF EGLN1 ETS2 EXOC6 F5 FBXL5 FLOT2 FNDC3B FPR1 FRAT1 FRAT2 GAB2 GCA HCK IFNGR2 IL17RA IQSEC1 IRAG2 ITGAM JUNB KCNJ15 KIF1B LAT2 LITAF LRRK2 LYN LYST MSL1 MXD1 NADK
Column: Table_2.docx-51-MBOAT7
Caption: mRNAs in the Gray module, of which information about the network is presented in **Supplementary Table S2**  Click here for additional data file

Genes (6): PROK2 PRR13 PTAFR PTEN PTPRE PXN
Column: Table_2.docx-52-PXN
Caption: mRNAs in the Gray module, of which information about the network is presented in **Supplementary Table S2**  Click here for additional data file

Genes (33): ADGRE5 AQP9 ARAP1 ARPC5 ATP6V1B2 BASP1 BCL6 CEBPB CHST15 CSF3R CXCR1 DYSF EXOC6 FBXL5 FLOT2 FRAT2 GAB2 GCA LRRK2 LYN MBOAT7 MSL1 MSRB1 MXD1 NADK NDEL1 NLRP12 NUMB OSBPL2 PAK1 PELI1 PELI2 PHF21A
Column: Table_2.docx-52-MBOAT7
Caption: mRNAs in the Gray module, of which information about the network is presented in **Supplementary Table S2**  Click here for additional data file

Genes (8): PLXNC1 POLR2H PPFIA1 PPP1R12A PPP4R1 PRAM1 PREX1 PRKCD
Column: Table_2.docx-53-PROK2
Caption: mRNAs in the Gray module, of which information about the network is presented in **Supplementary Table S2**  Click here for additional data file

Genes (36): ACSL1 ALOX5 AQP9 BASP1 BAZ2B BCL6 C5AR1 CBL CEBPB CHST15 CPSF4 CSF3R CUX1 DYSF EXTL3 FHIP2A GAB2 ICAM3 IQGAP1 KIFAP3 LAT2 LYN MBOAT7 MME MSL1 MSRB1 MXD1 NADK NAMPT NCF4 NDEL1 NFIL3 NUMB PELI1 PELI2 PKN2
Column: Table_2.docx-53-ACSL1
Caption: mRNAs in the Gray module, of which information about the network is presented in **Supplementary Table S2**  Click here for additional data file

Genes (6): PLAUR PLBD1 PLEKHO2 PLPPR2 PLXDC2 PLXNC1
Column: Table_2.docx-54-PLXNC1
Caption: mRNAs in the Gray module, of which information about the network is presented in **Supplementary Table S2**  Click here for additional data file

Genes (29): ACSL1 ADAM8 AQP9 ARAP1 ATP6V1B2 BASP1 BCL6 C5AR1 CEBPB CSF3R CUX1 DYSF GAB2 GCA IFNGR2 KLHL2 LAT2 LYN MAP3K11 MBOAT7 MGAM MSL1 MSRB1 MXD1 MYO1F NADK NDEL1 NUMB PELI2
Column: Table_2.docx-54-MXD1
Caption: mRNAs in the Gray module, of which information about the network is presented in **Supplementary Table S2**  Click here for additional data file

Genes (7): PHF21A PICALM PIK3CD PILRA PIP4P2 PISD PKN2
Column: Table_2.docx-55-PKN2
Caption: mRNAs in the Gray module, of which information about the network is presented in **Supplementary Table S2**  Click here for additional data file

Genes (33): AQP9 ARAP1 ARID3A ATP6V1B2 BAZ2B CMTM2 CSF3R CXCR1 DYSF GAB2 IQGAP1 ITM2B LYN MAST3 MEFV MGAM MGAM2 MME MSL1 MSRB1 MXD1 MYO1F NADK NAMPT NCF4 NDEL1 NFIL3 NIBAN1 NUMB PDPK1 PELI2 PFKFB3 PHF2
Column: Table_2.docx-55-PHF2
Caption: mRNAs in the Gray module, of which information about the network is presented in **Supplementary Table S2**  Click here for additional data file

Genes (8): PFKFB4 PGD PGLYRP1 PGS1 PHC2 PHF2 PHF20L1 PHF21A
Column: Table_2.docx-56-PHF21A
Caption: mRNAs in the Gray module, of which information about the network is presented in **Supplementary Table S2**  Click here for additional data file

Genes (41): ACSL1 ANXA3 AQP9 ARID3A B4GALT5 BASP1 BCL6 C1RL C3orf62 CEBPB CSF3R CYSTM1 DENND5A DYSF EXTL3 FCGR2A FLOT2 GAB2 GCA IQGAP1 IRS2 KCNJ15 MCL1 MEGF9 MGAM MME MMP9 MSRB1 MTX1 MXD1 NADK NAMPT NARF NCF4 NDEL1 NUMB OSBPL2 PACSIN2 PDZD8 PELI1 PFKFB3
Column: Table_2.docx-56-LMNB1
Caption: mRNAs in the Gray module, of which information about the network is presented in **Supplementary Table S2**  Click here for additional data file

Genes (49): ABTB1 ACSL1 ADGRE5 ALOX5 ANXA3 AQP9 BASP1 BCL6 C1RL CEACAM3 CEBPB CELF2 CSF3R CYRIA CYSTM1 DHX34 DYSF EXOC6 FGR FLOT2 FPR1 GAB2 GCA HAL HSPA1A IFNGR1 IMPDH1 ITPRIP KCNJ15 KLHL2 LILRA2 LMNB1 LRG1 MCEMP1 MGAM MGAM2 MSL1 MSRB1 MXD1 MYO1F NADK NAMPT NDEL1 NFIL3 OSBPL11 PAK1 PANX2 PECAM1 PELI1
Column: Table_2.docx-57-MMP25
Caption: mRNAs in the Gray module, of which information about the network is presented in **Supplementary Table S2**  Click here for additional data file

Genes (6): PCNX1 PDPK1 PDZD8 PECAM1 PELI1 PELI2
Column: Table_2.docx-58-PELI2
Caption: mRNAs in the Gray module, of which information about the network is presented in **Supplementary Table S2**  Click here for additional data file

Genes (41): ADGRE3 AGTPBP1 AKR1B1 ALPK1 ANKRD13A AQP9 ARID3A ATP6V1B2 BASP1 C5AR1 CBL CHST15 CPD CSF3R CUX1 CXCR1 CXCR2 DYSF GAB2 HLX ICAM3 IGF2R IL1RAP KBTBD7 KIAA0513 LITAF LRRK2 LYN MAP2K4 MAST3 MBOAT7 MEFV MGAM MME MSL1 MXD1 NADK NEDD9 NIN PAK1 PRMT2IP
Column: Table_2.docx-58-MME
Caption: mRNAs in the Gray module, of which information about the network is presented in **Supplementary Table S2**  Click here for additional data file

Genes (5): PACSIN2 PADI4 PAK1 PANX2 PCNX1
Column: Table_2.docx-59-PCNX1
Caption: mRNAs in the Gray module, of which information about the network is presented in **Supplementary Table S2**  Click here for additional data file

Genes (36): ACOX1 APAF1 AQP9 ARID3A ATP6V1B2 BCL6 CD93 CEBPB CHST15 CMTM2 CSF3R DYSF GAB2 GCA IGF2R JAML KLHL2 LAMP2 LAT2 LRRK2 MBOAT7 MGAM MME MMP9 MSL1 MSRB1 MTMR10 MXD1 NADK NDEL1 NFIL3 NLRP12 NOTCH1 NUMB OSBPL11 OSBPL2
Column: Table_2.docx-59-MGAM
Caption: mRNAs in the Gray module, of which information about the network is presented in **Supplementary Table S2**  Click here for additional data file

Genes (5): OSBPL2 OSCAR OSER1 OSGIN2 PACSIN2
Column: Table_2.docx-60-PACSIN2
Caption: mRNAs in the Gray module, of which information about the network is presented in **Supplementary Table S2**  Click here for additional data file

Genes (41): ABTB1 AQP9 ATP6V0B BCL6 BEST1 BRI3 CCNJL CEBPB CHST15 CMTM2 COP1 CPD CSF3R CTBS CXCR1 CYRIA DHX34 FNIP1 FPR1 GAB2 HAL IFRD1 IGF2R IMPDH1 ITPRIP LRG1 LRP10 MGAM MGAM2 MME MMP25 MSRB1 MTMR10 MXD1 NCF4 NCOA1 NDEL1 NFIL3 NLRX1 NT5C2 NUMB
Column: Table_2.docx-60-NDEL1
Caption: mRNAs in the Gray module, of which information about the network is presented in **Supplementary Table S2**  Click here for additional data file

Genes (40): ABTB1 ADGRE3 AQP9 ATP6V1B2 BASP1 BCL6 CHST15 CMTM2 GAB2 GCA HSPA1A IGF2R ITPRIP KLHL2 LITAF LMNB1 LRG1 LRP10 LY96 LYN MANSC1 MBOAT7 MEGF9 MGAM MMP25 MNDA MSL1 MSRB1 MTMR10 MXD1 NADK NAMPT NCF2 NCF4 NCOA1 NDEL1 NFIL3 NIBAN1 NRBF2 NUMB
Column: Table_2.docx-61-AGO4
Caption: mRNAs in the Gray module, of which information about the network is presented in **Supplementary Table S2**  Click here for additional data file

Genes (49): ACOX1 ACSL1 ADGRE5 AGO4 AQP9 ATP6V0B ATP6V1B2 B4GALT5 BASP1 BCL3 BCL6 BEST1 CEACAM3 CEBPB CELF2 CHMP2A CHST15 CMTM2 CMTM6 COP1 CPD CSF3R CXCR1 CYB5R4 DNTTIP1 EGLN1 ETS2 EVI2B EXOC6 FBXL5 FCGR2A FLOT2 FPR1 FRAT2 GAB2 GCA H2AC20 HCK HMGCR HSPA1A IFITM2 IFNGR1 IFNGR2 MGAM MME MSL1 MXD1 NADK NDEL1
Column: Table_2.docx-62-IGF2R
Caption: mRNAs in the Gray module, of which information about the network is presented in **Supplementary Table S2**  Click here for additional data file

Genes (6): NPRL2 NRBF2 NSMCE4A NSUN7 NT5C NT5C2
Column: Table_2.docx-63-NT5C2
Caption: mRNAs in the Gray module, of which information about the network is presented in **Supplementary Table S2**  Click here for additional data file

Genes (44): ACOX1 ACSL1 AKR1B1 AQP9 BASP1 BCL6 CBL CD46 CEBPB CHST15 CMTM2 CMTM6 CSF3R CUX1 CXCR2 CYB5R4 EGLN1 EVI2B EXTL3 FBXL5 FCGR2A FOS FPR1 FPR2 FRAT2 GAB2 GCA HSD17B11 IFNGR1 IL1R2 KLHL2 LMNB1 LYN MAP2K4 MNDA MSL1 MSRB1 MXD1 NADK NAMPT NCF2 NDEL1 NFIL3 RUSF1
Column: Table_2.docx-63-DYSF
Caption: mRNAs in the Gray module, of which information about the network is presented in **Supplementary Table S2**  Click here for additional data file

Genes (5): NIBAN1 NIN NLRC4 NLRP12 NLRX1
Column: Table_2.docx-64-NOTCH1
Caption: mRNAs in the Gray module, of which information about the network is presented in **Supplementary Table S2**  Click here for additional data file

Genes (31): ACSL1 ANPEP AQP9 ARAP1 ARID3A BASP1 BCL3 BCL6 BRI3 CDC42SE1 CHST15 DYSF FBXL5 FPR1 GAB2 GCA HCK IGF2R LAT2 LYN MBOAT7 MGAM MGAM2 MME MSL1 MSRB1 MXD1 NADK NAMPT NDEL1 NFIL3
Column: Table_2.docx-64-IMPDH1
Caption: mRNAs in the Gray module, of which information about the network is presented in **Supplementary Table S2**  Click here for additional data file

Genes (49): ACSL1 ALPK1 AQP9 BASP1 BCL3 BCL6 CEBPB CSF3R CXCR1 DYSF ETS2 F5 FBXL5 FCGR2A FLOT2 FOS FPR1 FRAT1 FRAT2 GAB2 GCA GK H2AC20 HSPA1A IFITM2 IFNGR1 IFNGR2 ITPRIP KCNJ15 KLHL2 LMNB1 LRG1 LY96 MAEA MANSC1 MAPK1 MARCKS MEGF9 MGAM MGAM2 MME MMP25 MNDA MSRB1 MXD1 NAMPT NCF2 NCF4 NDEL1
Column: Table_2.docx-65-FCGR2A
Caption: mRNAs in the Gray module, of which information about the network is presented in **Supplementary Table S2**  Click here for additional data file

Genes (49): ACOX1 ACSL1 ALOX5 ANXA3 AQP9 B4GALT5 BASP1 BCL2A1 BCL3 BCL6 C1RL CA4 CEACAM3 CEBPB CELF2 CMTM2 CMTM6 COP1 CSF3R CYB5R4 CYSTM1 DYSF EGLN1 ETS2 EVI2B GAB2 IRAG2 LRP10 LRRK2 LY96 LYN MANSC1 MAST3 MBOAT7 MCL1 MEGF9 MGAM MGAM2 MME MMP25 MSL1 MSRB1 MTMR10 MXD1 NAMPT NCF2 NCF4 NCOA1 NDEL1
Column: Table_2.docx-66-EXOC6
Caption: mRNAs in the Gray module, of which information about the network is presented in **Supplementary Table S2**  Click here for additional data file

Genes (50): CSF3R CTBS CXCR1 CXCR2 CYB5R4 CYRIA CYRIB DNTTIP1 DYSF EGLN1 ETS2 EVI2B EXOC6 F11R FAM8A1 FCGR2A FCHO2 FHIP2A FLOT2 FNDC3B FNIP1 FOS FPR1 FRAT1 FRAT2 GAB2 GCA HAL HCK HLX HMGCR HSDL2 HSPA1A ICAM3 IFITM2 IFNGR1 IFNGR2 IFRD1 IGF2R IL1RAP IL6R ITM2B ITPRIP KBTBD7 KCNJ15 KIAA0232 KLHL2 LAMP2 LCP1 LITAF
Column: Table_2.docx-67-LRG1
Caption: mRNAs in the Gray module, of which information about the network is presented in **Supplementary Table S2**  Click here for additional data file

Genes (48): ABHD5 ACOX1 ACSL1 ADGRE3 ADGRE5 AGO4 ALOX5AP AQP9 ARHGAP25 ARHGAP9 ASPRV1 ATP6V0B ATP6V1B2 B4GALT5 BASP1 BCL2A1 BCL3 BCL6 BEST1 BTBD10 CA4 CCNJL CD46 CEBPB CHMP2A CHST15 CMTM2 CMTM6 COP1 CPD CSF3R CXCR1 GAB2 HAL IFNGR1 IMPDH1 ITPRIP KIFAP3 KLHL2 LILRA2 LRG1 MAEA MMP25 MTX1 MXD1 NAMPT NARF PRMT2IP
Column: Table_2.docx-68-CREBBP
Caption: mRNAs in the Gray module, of which information about the network is presented in **Supplementary Table S2**  Click here for additional data file

Genes (43): ABTB1 ACOX1 ACSL1 ALOX5 AQP9 ATP6V1B2 BASP1 BCL3 BCL6 C1RL CEACAM3 CEBPB CELF2 CMTM2 CMTM6 CSF3R CXCR1 CXCR2 CYB5R4 EGLN1 EVI2B EXOC6 FBXL5 FCGR2A FGR FOS FPR1 FRAT2 GAB2 GCA HCK HLX IFNGR2 IRAG2 LITAF LRRK2 LYN MNDA MSRB1 MXD1 NADK NAMPT NCF1
Column: Table_2.docx-69-GCA
Caption: mRNAs in the Gray module, of which information about the network is presented in **Supplementary Table S2**  Click here for additional data file

Genes (49): ACSL1 AQP9 ARID3A B4GALT5 BASP1 BCL3 BCL6 CA4 CD46 CEACAM3 CEBPB CELF2 CSF3R CYB5R4 CYSTM1 DYSF EGLN1 EVI2B FBXL5 FCGR2A FLOT2 FOS FPR1 FPR2 FRAT2 GAB2 GCA GK HSD17B11 IFNGR1 IFNGR2 ITPRIP KCNJ15 KLHL2 LAT2 LMNB1 LRG1 LY96 LYN MAEA MANSC1 MBOAT7 MGAM MME MMP25 MNDA MSL1 MSRB1 MXD1
Column: Table_2.docx-70-MSRB1
Caption: mRNAs in the Gray module, of which information about the network is presented in **Supplementary Table S2**  Click here for additional data file

Genes (51): ACOX1 ACSL1 ALOX5 ANXA3 ARID3A ATG16L2 BASP1 BAZ2B BCL3 C3orf62 C5AR1 CANT1 CCNJL CFLAR CHST15 CPSF4 CXCR1 DENND5A DYSF FAM8A1 FNDC3B GAB2 HCK HLX ICAM3 IL17RA IQGAP1 IQSEC1 IRAG2 ITPK1 KCNJ15 KIAA0513 LAT2 LITAF LRRK2 LYN MAP3K11 MAP3K5 MAP4K1 MAST3 MBOAT7 MCL1 MEFV MGAM MME MOSPD2 MSL1 MXD1 MYO1F PRMT2IP RUSF1
Column: Table_2.docx-71-AQP9
Caption: mRNAs in the Gray module, of which information about the network is presented in **Supplementary Table S2**  Click here for additional data file

Genes (5): MXD1 MYD88 MYO1F MYO9B NADK
Column: Table_2.docx-72-NADK
Caption: mRNAs in the Gray module, of which information about the network is presented in **Supplementary Table S2**  Click here for additional data file

Genes (41): ADAM8 AGTPBP1 AKR1B1 ALPK1 ANPEP ARAP1 BAZ2B BRI3 CANT1 DYSF GAB2 IQGAP1 IQSEC1 IRAG2 LITAF LPGAT1 LRP10 LRRK2 LY96 LYN LYST MAP3K2 MAP3K5 MAP4K1 MAST3 MBOAT7 MCL1 MED13L MEFV MEGF9 MGAM MGAM2 MME MMP25 MOSPD2 MSL1 MSRB1 MTF1 MTMR10 MXD1 MYO1F
Column: Table_2.docx-72-ARAP1
Caption: mRNAs in the Gray module, of which information about the network is presented in **Supplementary Table S2**  Click here for additional data file

Genes (51): CYRIB DYSF ETS2 EXOC6 F11R F5 FAM8A1 FBXL5 FCGR2A FCHO2 FHIP2A FNDC3B FNIP1 FOS FPR1 FRAT1 FRAT2 G6PD GAB2 GCA HAL HCK HLX HSDL2 HSPA1A ICAM3 IFITM2 IFNGR2 IFRD1 IGF2R IL17RA IL1RAP IL6R IQGAP1 IQSEC1 IRS2 ITGAM ITM2B ITPK1 ITPRIP JAML KBTBD7 KCNJ15 KDM6B KIAA0232 KIAA0319L KIAA0513 KIF1B KLHL2 LAMP2 LAT2
Column: Table_2.docx-73-LCP1
Caption: mRNAs in the Gray module, of which information about the network is presented in **Supplementary Table S2**  Click here for additional data file

Genes (51): AGTPBP1 AKIRIN2 AKR1B1 ALOX5AP ALPK1 ANKRD13A ANPEP AQP9 ARAP1 ARHGAP25 ARHGAP9 ARID3A ASPRV1 ATG16L2 ATP6V0B ATP6V1B2 B4GALT5 BASP1 BAZ2B BCL2A1 BCL3 BCL6 BEST1 BMS1 C1RL C3orf62 C5AR1 CANT1 CCNJL CD46 CDA CEBPB CEBPD CFLAR CHST15 CMTM2 CMTM6 COP1 CPD CPEB2 CPPED1 CPSF4 CSF3R CTBS CUX1 CXCR1 CXCR2 CYB5R4 DCP2 DENND5A PRMT2IP
Column: Table_2.docx-74-DIP2B
Caption: mRNAs in the Gray module, of which information about the network is presented in **Supplementary Table S2**  Click here for additional data file

Genes (6): MSRB1 MTF1 MTMR10 MTX1 MX2 MXD1
Column: Table_2.docx-75-MXD1
Caption: mRNAs in the Gray module, of which information about the network is presented in **Supplementary Table S2**  Click here for additional data file

Genes (45): ABHD5 ACOX1 ACSL1 ACSL4 ADAM8 ADGRE3 ADGRE5 AQP9 BCL6 CEBPB CHST15 CMTM2 COP1 CPD CSF3R CUX1 GAB2 ICAM3 IFITM2 IFNAR1 IFNGR1 IFNGR2 IGF2R IL1RN IL6R IMPDH1 ITPRIP KCNJ15 LAMP2 LAT2 LCP1 LITAF LRG1 LRRK2 LY96 LYN MBOAT7 MEGF9 MGAM MIDN MME MMP25 MNDA MSRB1 RUSF1
Column: Table_2.docx-75-AGO4
Caption: mRNAs in the Gray module, of which information about the network is presented in **Supplementary Table S2**  Click here for additional data file

Genes (51): AGO4 ALOX5AP APOBR AQP9 ARID3A ARPC5 ATP6V0B ATP6V1A ATP6V1B2 BASP1 BCL3 BCL6 BEST1 BST1 CAP1 CEBPB CHMP2A CHST15 CMTM2 CMTM6 COP1 CPD CSF3R CXCR1 CYB5R4 DAZAP2 DENND5A DNTTIP1 DYSF EGLN1 ETS2 EVI2B EXOC6 FAM8A1 FBXL5 FCGR2A FCGRT FGL2 FGR FLOT2 FNDC3B FPR1 FRAT2 GAB2 GCA GMFG H2AC20 HCK HLX HMGCR PRMT2IP
Column: Table_2.docx-76-HSPA1A
Caption: mRNAs in the Gray module, of which information about the network is presented in **Supplementary Table S2**  Click here for additional data file

Genes (51): ACOX1 ACSL1 ADGRE3 AGTPBP1 ANKRD13A ANPEP ARAP1 ARID3A BASP1 BAZ2B BCL3 C5AR1 CANT1 CCNJL CHST15 CPD CTBS CUX1 CXCR1 DCP2 DENND5A DIP2B DYSF FHIP2A GAB2 GLT1D1 HCK ICAM3 IL17RA IQGAP1 IQSEC1 KDM6B KIF1B LAT2 LCP1 LITAF LRRK2 LYN MAP2K4 MAP3K11 MAP3K2 MAP3K5 MAST3 MBOAT7 MCL1 MED13L MEFV MGAM MGAM2 MME PRMT2IP
Column: Table_2.docx-77-ADGRE5
Caption: mRNAs in the Gray module, of which information about the network is presented in **Supplementary Table S2**  Click here for additional data file

Genes (5): MME MMP25 MMP9 MNDA MOSPD2
Column: Table_2.docx-78-MSL1
Caption: mRNAs in the Gray module, of which information about the network is presented in **Supplementary Table S2**  Click here for additional data file

Genes (40): ABTB1 ACSL1 ALOX5 AQP9 BASP1 BCL6 C3orf62 CDA CEACAM3 CEBPB CHST15 CMTM2 COP1 CPD CSF3R CYB5R4 CYP4F3 DYSF FBXL5 FNIP1 GAB2 GCA GPAT3 HSDL2 ICAM3 IFRD1 IGF2R IL6R IMPDH1 ITPRIP KIF1B LAMP2 LCP1 LITAF LRG1 MBOAT7 MEGF9 MGAM MGAM2 MME
Column: Table_2.docx-78-ADAM8
Caption: mRNAs in the Gray module, of which information about the network is presented in **Supplementary Table S2**  Click here for additional data file

Genes (36): ACSL1 ADGRE3 ALOX5AP APMAP AQP9 BASP1 BCL6 CEBPB CHST15 CMTM2 COP1 CPD CSF3R CTBS CYSTM1 DENND5A DYSF ELL ETS2 EXOC6 F5 FHIP2A FLOT2 FNIP1 FRAT1 GAB2 GCA IFRD1 IGF2R IL1R2 IL6R IQSEC1 KCNJ15 KLHL2 LMNB1 MGAM
Column: Table_2.docx-79-ARID3A
Caption: mRNAs in the Gray module, of which information about the network is presented in **Supplementary Table S2**  Click here for additional data file

Genes (7): MBOAT7 MCEMP1 MCL1 MED13L MEFV MEGF9 MGAM
Column: Table_2.docx-80-MGAM
Caption: mRNAs in the Gray module, of which information about the network is presented in **Supplementary Table S2**  Click here for additional data file

Genes (43): ACOX1 ACSL1 ACSL4 ADGRE3 ADGRG3 AGO4 APMAP AQP9 ARAP1 ARID3A B4GALT5 BASP1 BCL2A1 BCL6 C3orf62 C5AR1 CANT1 CCNJL CEBPD CHIC2 CMTM6 CPSF4 CSF3R CYB5R4 CYRIB EGLN1 FLOT2 FRAT1 GAB2 GCA HECW2 IQGAP1 IRS2 KIAA0319L KLHL2 LAT2 LCP1 LITAF LRRK2 LYN MAP3K11 MAST3 RUSF1
Column: Table_2.docx-80-CDA
Caption: mRNAs in the Gray module, of which information about the network is presented in **Supplementary Table S2**  Click here for additional data file

Genes (9): MAP2K4 MAP3K11 MAP3K5 MAP4K1 MAPK1 MARCKS MAST3 MAZ MBOAT7
Column: Table_2.docx-81-MBOAT7
Caption: mRNAs in the Gray module, of which information about the network is presented in **Supplementary Table S2**  Click here for additional data file

Genes (35): ACSL1 ADAM8 AQP9 ARAP1 ARHGAP25 ARID3A ATP6V1B2 BASP1 BCL3 BCL6 C5AR1 CANT1 CEBPB CSF3R CUX1 CXCR1 DPP7 DYSF FCGRT FPR1 GAB2 GCA GLT1D1 GMIP GPSM3 HCK HLX HSDL2 ICAM3 IL17RA IQGAP1 IQSEC1 KLHL2 LAT2 PRMT2IP
Column: Table_2.docx-81-ITPK1
Caption: mRNAs in the Gray module, of which information about the network is presented in **Supplementary Table S2**  Click here for additional data file

Genes (5): LYN LYST MAEA MANSC1 MAP2K4
Column: Table_2.docx-82-MAP2K4
Caption: mRNAs in the Gray module, of which information about the network is presented in **Supplementary Table S2**  Click here for additional data file

Genes (43): ACSL1 ADAM8 APBB1IP AQP9 ARAP1 ATP6V1A ATP6V1B2 BASP1 BAZ2B BCL3 BCL6 C5AR1 CAP1 CBL CEBPB CMTM2 CMTM6 CSF3R CUX1 CYB5R4 DYSF EGLN1 EVI2B FAM8A1 FCGR2A FNDC3B FPR1 GAB2 GCA HCK HLX IFNGR2 IL1R2 IL1RN ITM2B ITPR3 JUNB KLHL2 LAT2 LCP1 LITAF LRRK2 PRMT2IP
Column: Table_2.docx-82-CBL
Caption: mRNAs in the Gray module, of which information about the network is presented in **Supplementary Table S2**  Click here for additional data file

Genes (8): IRAG2 LPGAT1 LRG1 LRP10 LRRK2 LTBR LY96 LYN
Column: Table_2.docx-83-LYN
Caption: mRNAs in the Gray module, of which information about the network is presented in **Supplementary Table S2**  Click here for additional data file

Genes (26): ACOX1 ACSL1 ALOX5 AQP9 BASP1 BCL6 CA4 CEACAM3 CEBPB CHST15 CMTM6 CSF3R CXCR1 CYB5R4 DENND5A DYSF EGLN1 FPR1 GAB2 GCA HCK HLX IFNGR1 IMPDH1 IRAG2 ITPRIP
Column: Table_2.docx-83-AKIRIN2
Caption: mRNAs in the Gray module, of which information about the network is presented in **Supplementary Table S2**  Click here for additional data file

Genes (7): KLHL2 LAMP2 LAT2 LCP1 LILRA2 LITAF LMNB1
Column: Table_2.docx-84-LMNB1
Caption: mRNAs in the Gray module, of which information about the network is presented in **Supplementary Table S2**  Click here for additional data file

Genes (34): ACSL1 ALOX5 ANPEP ANXA3 AQP9 ARAP1 ARID3A ATP6V1B2 BASP1 BCL3 BCL6 BRI3 C5AR1 CAP1 CEBPB CHST15 CMTM2 CSF3R CUX1 CYB5R4 DYSF FBXL5 FLOT2 GAB2 GCA GPAT3 ICAM3 IL17RA IL1R2 IRAK3 IRS2 ITM2B ITPRIP PRMT2IP
Column: Table_2.docx-84-KLHL2
Caption: mRNAs in the Gray module, of which information about the network is presented in **Supplementary Table S2**  Click here for additional data file

Genes (10): ITPRIP JAML JUNB KBTBD7 KCNJ15 KCNJ2 KIAA0319L KIAA0513 KIF1B KLHL2
Column: Table_2.docx-85-KLHL2
Caption: mRNAs in the Gray module, of which information about the network is presented in **Supplementary Table S2**  Click here for additional data file

Genes (34): ACOX1 ACSL1 ALPK1 ANKS1A ANXA3 AQP9 ARAP1 ARID3A BASP1 BCL2A1 BCL3 BCL6 BMS1 C1RL CEBPB CEBPD CELF2 CPSF4 CSF3R CUX1 CXCR1 DYSF ETS2 EXOC6 FCGR2A FLOT2 FRAT1 GAB2 GCA HAL HECW2 IFNGR1 IGF2R IMPDH1
Column: Table_2.docx-85-IFNGR1
Caption: mRNAs in the Gray module, of which information about the network is presented in **Supplementary Table S2**  Click here for additional data file

Genes (7): IQGAP1 IQSEC1 IRAK3 IRS2 ITGAM ITM2B ITPRIP
Column: Table_2.docx-86-ITPRIP
Caption: mRNAs in the Gray module, of which information about the network is presented in **Supplementary Table S2**  Click here for additional data file

Genes (44): ABTB1 ACSL1 ACSL4 ADGRE5 AKIRIN2 ALOX5 AQP9 ARAP1 ATP6V0B ATP6V1B2 BASP1 BCL6 C5AR1 CA4 CANT1 CD58 CEACAM3 CEBPB CEBPD CHST15 CMTM2 CMTM6 COP1 CPD CPSF4 CSF3R CUX1 CXCR1 CYB5R4 CYRIA DYSF EVI2B EXOC6 FCGR2A FGR FOS FPR1 FRAT1 GAB2 GCA HSPA1A ICAM3 IL1R2 IQGAP1
Column: Table_2.docx-86-IFITM2
Caption: mRNAs in the Gray module, of which information about the network is presented in **Supplementary Table S2**  Click here for additional data file

Paper: PMC9510835 (part 2 of 3)
